Paper: PMC10865156
Gene lists read by software from the paper's tables and supplementary files (Rummagene). Names were converted to human gene symbols, whatever the organism studied; row order is not kept.

Column: jamanetwopen-e2355707.nxml-Table_2-Genea
Genes (15): ABCG2, CACNA1S, CFTR, CYP2C19, CYP2C9, CYP2D6, CYP3A5, CYP4F2, HLA-A, HLA-B, NUDT15, RYR1, SLCO1B1, TPMT, VKORC1

Column: jamanetwopen-e2355707-s001.pdf-0-Associated_Level_A_Gene_s
Genes (9): CFTR, CYP2B6, CYP2C19, CYP2C9, CYP2D6, DPYD, HLA-B, SLCO1B1, UGT1A1
